Paper: PMC6068141
Gene lists read by software from the paper's tables and supplementary files (Rummagene). Names were converted to human gene symbols, whatever the organism studied; row order is not kept.

Column: 41467_2018_5261_MOESM4_ESM.xlsx-Sheet1-Unnamed_2
Caption: BRENDA. Human GSMMs of cancer and normal cell lines were obtained from ref. 28 (https://elifesciences.org/articles/0364**1**)  Supplementary Data 1
Genes (1471): A4GALT A4GNT AACS AADAC AADAT AANAT AASS ABAT ABCA1 ABCB11 ABCB4 ABCC1 ABCC3 ABCC4 ABCC5 ABO ACAA1 ACACA ACACB ACAD10 ACAD11 ACAD8 ACAD9 ACADM ACADS ACADSB ACAT1 ACAT2 ACHE ACLY ACMSD ACO1 ACO2 ACOT12 ACOT2 ACOT8 ACOX1 ACOX2 ACOX3 ACP1 ACP2 ACSL1 ACSL3 ACSL4 ACSL5 ACSM1 ACSS1 ACSS2 ACY1 ACY3 ACYP1 ACYP2 ADA ADCY1 ADCY10 ADCY2 ADCY3 ADCY4 ADCY5 ADCY6 ADCY7 ADCY8 ADCY9 ADH1A ADH1B ADH1C ADH4 ADH5 ADH6 ADH7 ADHFE1 ADK ADSL ADSS1 ADSS2 AGA AGL AGMAT AGPAT1 AGPAT2 AGPAT3 AGPAT4 AGPAT5 AGPS AGXT AGXT2 AHCY AHCYL1 AHCYL2 AICDA AK1 AK2 AK3 AK5 AK7 AKR1A1 AKR1B1 AKR1C1 AKR1C4 AKR1D1 AKR7A2 ALAD ALAS1 ALAS2 ALDH18A1 ALDH1A1 ALDH1A2 ALDH1A3 ALDH1B1 ALDH1L1 ALDH2 ALDH3A1 ALDH3A2 ALDH3B1 ALDH3B2 ALDH4A1 ALDH5A1 ALDH6A1 ALDH7A1 ALDH9A1 ALDOA ALDOB ALDOC ALG1 ALG10 ALG12 ALG2 ALG3 ALG5 ALG6 ALG8 ALOX12 ALOX12B ALOX15 ALOX15B ALOX5 ALPG ALPI ALPL ALPP AMACR AMD1 AMDHD2 AMPD1 AMPD2 AMPD3 AMT AMY1A AMY1B AMY1C AMY2A AMY2B ANPEP AOC2 AOC3 AOX1 APRT AQP8 AQP9 ARG1 ARG2 ARSA ARSB ASAH1 ASL ASMT ASNS ASPA ASRGL1 ASS1 ATIC ATP10A ATP1A1 ATP1A2 ATP1A3 ATP1A4 ATP1B1 ATP1B2 ATP1B3 ATP1B4 ATP2B1 ATP2B2 ATP2B3 ATP2B4 ATP4A ATP4B ATP5F1A ATP5F1B ATP5F1C ATP5F1D ATP5F1E ATP5MC1 ATP5MC2 ATP5MC3 ATP5ME ATP5MF ATP5MG ATP5PB ATP5PD ATP5PF ATP6V0A1 ATP6V0A2 ATP6V0A4 ATP6V0B ATP6V0C ATP6V0D1 ATP6V0D2 ATP6V0E1 ATP6V1A ATP6V1B1 ATP6V1B2 ATP6V1C1 ATP6V1C2 ATP6V1D ATP6V1E1 ATP6V1E2 ATP6V1F ATP6V1G1 ATP6V1G2 ATP6V1G3 ATP6V1H ATP8A1 AUH B3GALNT1 B3GALT4 B3GALT5 B3GALT6 B3GAT1 B3GAT2 B3GAT3 B3GNT2 B3GNT3 B3GNT4 B3GNT5 B3GNT6 B3GNT7 B3GNT8 B4GALNT1 B4GALT1 B4GALT2 B4GALT3 B4GALT5 B4GALT7 BAAT BBOX1 BCAT1 BCAT2 BCKDHA BCKDHB BCO1 BDH1 BHMT BHMT2 BLVRA BLVRB BPGM BPNT1 BTD C1GALT1 CA1 CA12 CA13 CA14 CA2 CA3 CA4 CA5A CA5B CA7 CA9 CAD CANT1 CAT CBR1 CBS CD38 CDA CDIPT CDO1 CDS1 CDS2 CEPT1 CERK CERT1 CES2 CH25H CHAT CHDH CHIA CHIT1 CHKA CHKB CHPF CHPF2 CHPT1 CHST1 CHST11 CHST12 CHST13 CHST14 CHST2 CHST3 CHST4 CHST5 CHST6 CHST7 CHSY1 CHSY3 CKB CKM CKMT1B CKMT2 CLC CLYBL CMAS CMPK1 CNDP1 COASY COMT COMTD1 COQ2 COQ3 COQ6 COQ7 COX4I1 COX4I2 COX5A COX5B COX6A1 COX6A2 COX6B1 COX6B2 COX6C COX7A1 COX7A2 COX7A2L COX7B COX7B2 COX7C COX8A COX8C COXFA4 CPOX CPS1 CPT1A CPT1B CPT1C CPT2 CRAT CRLS1 CROT CS CSAD CSGALNACT1 CSGALNACT2 CTH CTPS1 CTPS2 CTSA CYB5D1 CYBRD1 CYC1 CYP11A1 CYP11B1 CYP11B2 CYP17A1 CYP19A1 CYP1A1 CYP1A2 CYP1B1 CYP21A2 CYP24A1 CYP27A1 CYP27B1 CYP2A13 CYP2A6 CYP2C18 CYP2C19 CYP2C8 CYP2C9 CYP2D6 CYP2E1 CYP2F1 CYP39A1 CYP3A4 CYP3A43 CYP3A5 CYP3A7 CYP46A1 CYP4A11 CYP4F12 CYP4F2 CYP4F3 CYP4F8 CYP51A1 CYP7A1 CYP7B1 CYP8B1 DAD1 DAO DBH DBT DCK DCT DCTD DCXR DDC DDO DDOST DEGS1 DGAT1 DGAT2 DGKA DGKB DGKD DGKE DGKG DGKH DGKI DGKQ DGKZ DGUOK DHCR24 DHCR7 DHFR DHODH DLAT DLD DLST DMGDH DNMT1 DNMT3A DNMT3B DOLPP1 DOT1L DPAGT1 DPM1 DPM2 DPM3 DPYD DPYS DPYSL2 DPYSL3 DTYMK DUOX1 DUOX2 DUT EBP ECH1 ECHDC2 ECHS1 ECI1 EHHADH EHMT1 EHMT2 ELOVL4 ENGASE ENO1 ENO2 ENO3 ENPP1 ENPP2 ENPP3 ENTPD1 ENTPD2 ENTPD3 ENTPD4 ENTPD5 ENTPD6 EPX ESD ETFA ETFB ETFDH ETNK1 ETNK2 ETNPPL EXT1 EXT2 EXTL1 EXTL2 EXTL3 FADS1 FADS2 FAH FASN FBP1 FBP2 FCSK FDFT1 FDPS FECH FH FLAD1 FOLR1 FOLR3 FPGS FPGT FTCD FUCA1 FUCA2 FUT1 FUT3 FUT8 FUT9 G6PC1 G6PC2 G6PC3 G6PD GAA GAD1 GAD2 GAL3ST1 GALC GALE GALK1 GALK2 GALNS GALNT1 GALNT10 GALNT11 GALNT12 GALNT13 GALNT14 GALNT15 GALNT2 GALNT3 GALNT4 GALNT5 GALNT6 GALNT7 GALNT8 GALNT9 GALT GAMT GANC GAPDH GAPDHS GART GATM GBA1 GBA3 GBE1 GBGT1 GCAT GCDH GCH1 GCK GCLC GCLM GCNT1 GCNT2 GCNT3 GCNT4 GCSH GDA GFPT1 GFPT2 GFUS GGCT GGH GGPS1 GGT1 GGT5 GK GK2 GK3 GLA GLB1 GLCE GLDC GLO1 GLRX GLRX2 GLS GLS2 GLUD1 GLUD2 GLUL GMDS GMPPA GMPPB GMPR GMPR2 GMPS GNE GNMT GNPAT GNPDA1 GNPDA2 GNPNAT1 GNS GOT1 GOT2 GPAA1 GPAM GPAT4 GPD1 GPD2 GPI GPT GPT2 GPX1 GPX2 GPX3 GPX4 GPX6 GRHPR GSR GSS GSTM1 GSTZ1 GUCY1A1 GUCY1A2 GUCY1B1 GUCY2C GUCY2D GUCY2F GUK1 GUSB GYG1 GYG2 GYS1 GYS2 H6PD HAAO HADH HADHA HADHB HAGH HAGHL HAL HAO1 HAO2 HAS1 HAS2 HAS3 HCST HDC HEXA HEXB HGD HIBADH HIBCH HK1 HK2 HK3 HKDC1 HLCS HMBS HMGCL HMGCLL1 HMGCR HMGCS1 HMGCS2 HMOX1 HMOX2 HNMT HPD HPGDS HPRT1 HS2ST1 HS3ST1 HS3ST2 HS3ST3A1 HS3ST3B1 HS3ST4 HS3ST5 HS3ST6 HS6ST1 HS6ST2 HS6ST3 HSD11B1 HSD11B2 HSD17B1 HSD17B10 HSD17B2 HSD17B3 HSD17B4 HSD17B7 HSD17B8 HSD3B1 HSD3B2 HSD3B7 IDH1 IDH2 IDH3A IDH3B IDH3G IDI1 IDI2 IDO1 IDS IDUA IMPA1 IMPA2 IMPDH1 IMPDH2 INMT INPP1 INPP4A INPP4B INPP5A INPP5B INPP5D INPP5E INPP5J INPPL1 IP6K1 IP6K2 IP6K3 IPMK IREB2 ISYNA1 ITPA ITPKA ITPKB ITPKC IVD KDSR KHK KMO KMT2C KMT5A KYAT1 KYNU LALBA LCAT LCT LDHA LDHAL6A LDHAL6B LDHB LDHC LDHD LGALS13 LGSN LIPC LIPF LIPG LOC102724197 LPL LRAT LSS LTA4H LTC4S MAN1A1 MAN1A2 MAN1B1 MAN1C1 MAN2A1 MAN2A2 MAN2B1 MAN2C1 MANBA MANSC1 MAOA MAOB MAT1A MAT2A MAT2B MCAT MCCC1 MCCC2 MCEE MDH1 MDH1B MDH2 ME1 ME2 ME3 MGAM MGAT1 MGAT2 MGAT3 MGAT4A MGAT4B MGAT5 MGLL MGST2 MGST3 MIOX MLYCD MMAA MMUT MOGAT1 MOGAT2 MOGS MOXD1 MPI MPO MPST MSMO1 MT-CO1 MT-CO2 MT-CO3 MT-CYB MT-ND1 MT-ND2 MT-ND3 MT-ND4 MT-ND4L MT-ND5 MT-ND6 MTAP MTHFD1 MTHFD1L MTHFD2 MTHFD2L MTHFR MTHFS MTMR3 MTR MVD MVK NADK NADSYN1 NAGA NAGK NAGLU NAGS NANS NDST1 NDST2 NDST3 NDST4 NDUFA1 NDUFA10 NDUFA11 NDUFA12 NDUFA13 NDUFA2 NDUFA3 NDUFA5 NDUFA6 NDUFA7 NDUFA8 NDUFA9 NDUFAB1 NDUFB1 NDUFB10 NDUFB2 NDUFB3 NDUFB4 NDUFB5 NDUFB6 NDUFB7 NDUFB8 NDUFB9 NDUFC1 NDUFC2 NDUFS1 NDUFS2 NDUFS3 NDUFS4 NDUFS5 NDUFS6 NDUFS7 NDUFS8 NDUFV1 NDUFV2 NDUFV3 NEU1 NEU2 NEU4 NME1 NME2 NME3 NME4 NME6 NME7 NMNAT1 NMNAT2 NMNAT3 NNMT NNT NOS1 NOS2 NOS3 NPR1 NPR2 NSDHL NSF NT5C NT5C1B NT5C2 NT5C3A NT5E NT5M NUDT2 NUDT5 NUDT9 OAT OCRL ODC1 OGDH OLAH OPLAH OTC OXCT1 OXCT2 P4HA1 P4HA2 P4HB PAFAH1B1 PAFAH1B2 PAFAH1B3 PAFAH2 PAH PAICS PANK1 PANK2 PANK3 PANK4 PAPSS1 PAPSS2 PC PCBD1 PCCA PCCB PCK1 PCK2 PCYT1A PCYT1B PCYT2 PDE10A PDE11A PDE1A PDE1B PDE1C PDE2A PDE3A PDE3B PDE4A PDE4B PDE4C PDE4D PDE5A PDE6A PDE6B PDE6C PDE6D PDE6G PDE6H PDE7A PDE7B PDE8A PDE8B PDE9A PDHA1 PDHA2 PDHB PDHX PDXK PDXP PEMT PFAS PFKFB1 PFKFB2 PFKFB3 PFKFB4 PFKL PFKM PFKP PGAM1 PGAM2 PGAP1 PGD PGGHG PGK1 PGK2 PGLS PGM1 PGM2 PGM3 PGP PGS1 PHGDH PHOSPHO1 PHYH PI4K2A PI4KA PI4KB PIGA PIGB PIGC PIGF PIGG PIGH PIGK PIGL PIGM PIGN PIGO PIGP PIGQ PIGS PIGT PIGU PIGV PIGW PIGX PIGZ PIK3C2A PIK3C2B PIK3C2G PIK3C3 PIK3CA PIK3CB PIK3CD PIK3CG PIK3R1 PIK3R2 PIK3R3 PIK3R5 PIKFYVE PIP4K2A PIP4K2B PIP4K2C PIP5K1A PIP5K1B PIP5K1C PIPOX PISD PKLR PKM PLA2G10 PLA2G12A PLA2G1B PLA2G2A PLA2G2D PLA2G2E PLA2G2F PLA2G3 PLA2G4A PLA2G5 PLA2G6 PLA2G7 PLCB1 PLCB2 PLCB3 PLCB4 PLCD1 PLCD3 PLCD4 PLCE1 PLCG1 PLCG2 PLCH1 PLCH2 PLCL1 PLCXD2 PLCZ1 PLD1 PLD2 PLOD1 PLOD2 PLOD3 PLPBP PLPP1 PLPP2 PLPP3 PMM1 PMM2 PMVK PNLIP PNLIPRP1 PNLIPRP2 PNMT PNPLA4 PNPO PPA1 PPA2 PPAT PPCDC PPCS PPOX PRDX1 PRDX2 PRDX3 PRODH PRODH2 PRPS1 PRPS1L1 PRPS2 PSAT1 PSPH PTDSS1 PTDSS2 PTEN PTGDS PTGES PTGES2 PTGIS PTGR3 PTGS1 PTGS2 PTS PYCR1 PYCR2 PYCR3 PYGB PYGL PYGM QDPR QPRT QTGAL RBKS RDH10 RDH11 RDH12 RDH13 RDH14 RDH16 RDH5 RDH8 RENBP RFK RHAG RHBG RPE RPIA RPN1 RPN2 RRM1 RRM2 RWDD2A SARDH SAT1 SAT2 SC5D SCD SCLY SCP2 SDHA SDHB SDHC SDHD SDR16C5 SDS SEC11A SEC11C SEPHS1 SEPHS2 SETD7 SETDB1 SETDB2 SGMS1 SGPL1 SGPP1 SGSH SHMT1 SHMT2 SI SLC10A1 SLC10A2 SLC12A1 SLC12A2 SLC12A3 SLC12A4 SLC12A5 SLC12A6 SLC12A7 SLC13A1 SLC13A2 SLC13A3 SLC13A4 SLC13A5 SLC14A1 SLC14A2 SLC15A2 SLC16A1 SLC16A10 SLC16A2 SLC16A3 SLC16A7 SLC16A8 SLC17A1 SLC17A2 SLC17A3 SLC17A4 SLC17A5 SLC17A6 SLC17A7 SLC17A8 SLC18A1 SLC18A2 SLC18A3 SLC19A1 SLC19A2 SLC19A3 SLC1A1 SLC1A2 SLC1A3 SLC1A4 SLC1A5 SLC1A6 SLC1A7 SLC20A1 SLC20A2 SLC22A1 SLC22A2 SLC22A3 SLC22A4 SLC22A5 SLC23A1 SLC23A2 SLC24A1 SLC24A2 SLC24A3 SLC24A4 SLC25A1 SLC25A10 SLC25A11 SLC25A12 SLC25A13 SLC25A14 SLC25A15 SLC25A16 SLC25A18 SLC25A19 SLC25A2 SLC25A20 SLC25A21 SLC25A22 SLC25A26 SLC25A27 SLC25A3 SLC25A4 SLC25A5 SLC25A6 SLC26A1 SLC26A11 SLC26A2 SLC26A3 SLC26A4 SLC26A6 SLC26A7 SLC26A8 SLC26A9 SLC27A1 SLC27A2 SLC27A3 SLC27A4 SLC27A5 SLC28A1 SLC28A2 SLC28A3 SLC29A1 SLC29A2 SLC29A3 SLC2A1 SLC2A10 SLC2A11 SLC2A12 SLC2A13 SLC2A14 SLC2A2 SLC2A3 SLC2A4 SLC2A5 SLC2A6 SLC2A7 SLC2A8 SLC2A9 SLC32A1 SLC33A1 SLC34A1 SLC34A2 SLC34A3 SLC35A1 SLC35A2 SLC35A3 SLC35B2 SLC35B4 SLC35C1 SLC35D1 SLC35D2 SLC36A1 SLC37A4 SLC38A1 SLC38A2 SLC38A3 SLC38A4 SLC38A5 SLC3A1 SLC3A2 SLC43A1 SLC43A2 SLC46A1 SLC4A1 SLC4A10 SLC4A2 SLC4A3 SLC4A4 SLC4A5 SLC4A7 SLC4A8 SLC4A9 SLC5A1 SLC5A10 SLC5A11 SLC5A12 SLC5A2 SLC5A3 SLC5A5 SLC5A6 SLC5A7 SLC5A8 SLC5A9 SLC6A1 SLC6A11 SLC6A12 SLC6A13 SLC6A14 SLC6A2 SLC6A3 SLC6A4 SLC6A5 SLC6A6 SLC6A7 SLC6A8 SLC6A9 SLC7A1 SLC7A10 SLC7A11 SLC7A2 SLC7A3 SLC7A5 SLC7A6 SLC7A7 SLC7A8 SLC7A9 SLC8A1 SLC8A2 SLC8A3 SLC9A1 SLC9A2 SLC9A3 SLC9A4 SLC9A5 SLC9A7 SLC9A8 SLCO1A2 SLCO1B1 SLCO1B3 SLCO1C1 SLCO2A1 SLCO2B1 SLCO3A1 SLCO4A1 SMPD3 SMS SOAT1 SOD1 SOD2 SOD3 SORD SPCS1 SPCS2 SPCS3 SPHK2 SPR SPTLC1 SPTLC2 SQLE SRD5A1 SRD5A2 SRM ST3GAL1 ST3GAL2 ST3GAL3 ST3GAL4 ST3GAL5 ST3GAL6 ST6GAL1 ST6GALNAC1 ST6GALNAC2 ST6GALNAC3 ST6GALNAC5 ST6GALNAC6 ST8SIA1 ST8SIA5 STARD3 STS SUCLA2 SUCLG1 SUCLG2 SULT1A1 SULT1A2 SULT1A3 SULT1E1 SULT2A1 SULT2B1 SUOX SUV39H1 SUV39H2 SYNJ1 SYNJ2 TALDO1 TAT TBXAS1 TCIRG1 TDO2 TGDS TH THNSL1 THTPA TK1 TK2 TKT TKTL1 TKTL2 TM7SF2 TMEM54 TMLHE TPH1 TPH2 TPI1 TPK1 TPO TRDMT1 TREH TST TUSC3 TXNRD1 TXNRD2 TXNRD3 TYMS TYR TYRP1 UAP1 UAP1L1 UCK1 UCK2 UCP1 UCP2 UCP3 UEVLD UGCG UGDH UGP2 UGT1A10 UGT1A8 UGT2B17 UGT2B28 UGT2B4 UGT2B7 UMPS UPB1 UPP1 UPP2 UQCR10 UQCR11 UQCRB UQCRC1 UQCRC2 UQCRFS1 UQCRH UQCRQ UROC1 UROD UROS UST UXS1 VNN1 VNN2 XDH XYLB XYLT1 XYLT2

Column: 41467_2018_5261_MOESM4_ESM.xlsx-Sheet2-RPIA
Caption: BRENDA. Human GSMMs of cancer and normal cell lines were obtained from ref. 28 (https://elifesciences.org/articles/0364**1**)  Supplementary Data 1
Genes (32): AACS ACAT2 ACMSD ALDH6A1 ALDH9A1 DLAT DLD DLST G6PD GOT1 GOT2 GPI HAAO HADHA HADHB HAL HIBADH KMO KYNU MTR ODC1 PDHB PGD PGLS SDHA SDHB SDHC SDHD SORD TALDO1 TDO2 UROC1
